Gene lists read by software from the paper's tables and supplementary files (Rummagene). Names were converted to human gene symbols, whatever the organism studied; row order is not kept.

Genes (11): FTO, GAPDH, ICAM1, METTL16, METTL3, SELE, SELP, VCAM1, WTAP, YTHDC1, YTHDF1
Column: fphar-16-1631076.nxml-TABLE_1-Gene_name

Paper: PMC12325202
